Paper: PMC9035835
Source: Rummagene, which extracts columns of genes from supplementary tables. Genes are given as human symbols even where the study used another organism, and not in the table's order.

Column: ijgm-15-4195.nxml--Gene_Symbol
Caption: proteins. The top 10 targets for ketamine based on docking scores are shown in **Table 3**  Ketamine’s Top 10 Targets Based on Docking ScoresSNCANOS1CHRM1SRCHSPA5HTR2AFYNHSP90AA1ADRB2ARRB1
Genes (10): CHRM1, HSPA5, ADRB2, FYN, SRC, NOS1, HTR2A, SNCA, HSP90AA1, ARRB1
